Paper: PMC11476546
Gene lists read by software from the paper's tables and supplementary files (Rummagene). Names were converted to human gene symbols, whatever the organism studied; row order is not kept.

Column: ijms-25-10419.nxml-Table_3-Name
Genes (8): CXCL1, IL6, TCEAL1, MICA, HLA-E, GAPDH, ULBP2, MMP3
